Gene lists read by software from the paper's tables and supplementary files (Rummagene). Names were converted to human gene symbols, whatever the organism studied; row order is not kept.

Genes (1635): PCDH10 RXFP2 HCRTR2 SLITRK5 RRP15 TRAT1 ACADL CD47 MTRR GEMIN8 GK BPNT2 CNTNAP5 SS18 PRKX CPSF6 GALNT12 PDE8B EFNA5 AFF3 CCSER2 HTR1A CTBP2 PRSS3 NFASC IGFBP7 PCDH9 EMB PDGFD ETNK1 TRIQK TYW5 FKBP1C TMEM135 ELAPOR2 ZC4H2 NXPE2 PKN2 HTR2C IZUMO3 BICC1 ZNF385D PCDH20 FOXO3 TRMT1L PRIM2 KCTD8 SEMA6D SEC16B MOSPD2 UQCRFS1 HEMK2 ARID1B COXFA4 GLB1L2 ID2 MOBP TPBG HS6ST2 TMEM132D ABCA12 KIT MYO5A BCHE ARID2 IMPG1 OCA2 FOXB2 LMNTD1 GALNT17 CSMD1 DHX35 SIX6 FSCB CHRNA7 NALF1 ZRANB2 TSPAN19 SOX3 SGIP1 CDH6 ATAD2B FAR1 SPATA19 UNC13C KITLG DMRT2 CAVIN4 NTRK2 LHCGR SFRP1 HRH4 PIK3R1 KLHL4 E2F7 AGTR2 LPAR1 NAV3 HSPB3 SDR42E1 PHYHIPL SLC26A7 POPDC3 MYO16 DPP6 PABPC5 DPPA2 TPH2 ATP10B RNF144A SOX9 RBMS3 PPARGC1A RIN2 NDST4 PTGER2 GPR149 SEMA6A ZFAT RGMB CPA6 KCNJ3 GRIK2 GRIP1 PKIA CTLA4 SLC38A11 MYRIP LARGE1 ALCAM OLFM4 FBXO32 C1orf94 OPRM1 SP4 CA10 CAPZA3 PTPRR ALKAL2 BCL11B PREP BRWD3 QRFPR GRIA4 SLC39A8 S1PR1 NFE2L3 IGFN1 STC2 PLD5 SPRY2 USP31 MNS1 EXOC2 RORA SEL1L DUSP10 ZNF326 DMRTA1 CTNND2 KLHL13 LDHAL6A CD5L CHRDL1 NAP1L2 NKX2-2 CXADR MPPED2 GFRA2 SATB2 DNAH5 SUPT3H SESTD1 DBX2 TMEM200A COBL GBE1 NEDD4 BNC1 CETN3 MFAP3 TNN ADCY2 HMGN5 TGS1 RFC3 DPH6 ADAM29 CNTN5 FAM171B GRM1 DCLK2 WNT7A CXCL8 TENM2 SNX16 OR6A2 GADL1 SPRY1 SPX CRH OR4X1 ASB2 TMEM47 COL11A1 ANGPT4 CA2 MITF CHCHD7 TRIM36 CCNB3 RIOK2 FGGY GLRA1 SLC10A2 THSD7B TRIML1 PBX1 SPANXB1 SI INSL6 CLDN17 IMPG2 TENM1 NHLRC3 MARCKS EYS ARRDC4 ARAP3 OLIG2 CYP1B1 VWC2 DAB2 SOX4 SOX17 IGFBP3 DCAF12L1 OTOL1 KHDRBS3 YPEL2 LPIN1 SERTM1 ONECUT1 KCND2 WDFY3 OR13C9 RGS21 REXO2 MAGEC2 LIG4 CLIC5 SLIT2 BLID KDR IL7 ARHGAP28 IKZF2 GULP1 RCBTB2 FAT3 PDGFC CHMP2B GRPR TENT4A GJA1 BTC RGS9 STMND1 NDUFAF4 NRG1 SLC2A2 CACUL1 TANK GPR37 SPDL1 CDK5RAP2 JADE1 GALR1 ACTRT1 TBC1D32 KCNC2 KCNH8 FANCB PRDM5 EYA1 ASAH2 LRRTM1 IRX2 ZMAT4 PSAT1 EGF TNR KIF2B SCLT1 GAS1 OR52A1 CCNYL1 SPTSSB ASXL3 ATP10A FBXL4 NAP1L3 RPS6KA3 NYAP2 DCX EFR3A HGF ANO3 GASK1B NR1D2 UST DEPDC1 YTHDC2 SH2D1A OLFM3 HS3ST3A1 PAGE4 PLOD2 SHH CNKSR2 FGF14 COL24A1 CAND1 VMA21 BMP3 NEUROD1 EDN1 FAXC AASS FOXI2 PRDM9 RPL10L RDH14 GRIK1 TNFAIP8 KCNMB2 GLUD2 NOVA1 UBE3D DACH1 PARS2 PDHA2 FMR1NB STAC FRG2C GATA2 AGR3 PDLIM5 SIAH2 KCNU1 RAG2 GRAMD2B FANCL ACKR1 DNAJC21 RASEF GHITM C1orf174 NDNF EDEM1 GAS2L3 STXBP6 FLRT2 SLC39A10 ZIC3 PTGER4 CELF2 SLC25A36 MRPL39 UGT8 NOX3 LMO7 PLPP3 USP47 IFT56 ETV3 ZIC1 LSAMP TOM1L1 KCNE4 MYRFL ASCC3 NRN1 RARRES1 CHD1 EDEM3 ADCY8 PMP22 IRF8 CWC22 SUCLG1 RASGRP1 SOX5 FGF12 BCL6 DPP10 LMO4 SLC5A7 RFPL4B API5 AUTS2 PKDCC WRN GLRB ADAMTS5 KIRREL3 CHSY3 GRM3 TTC32 POU3F4 MED10 TSNARE1 SLCO3A1 QDPR SATB1 ISX GK2 NABP1 NR4A3 GJB5 FYN OR4N5 NUDT16 CDH9 COL22A1 PCTP SLC6A2 HPF1 RWDD3 SNX18 FERMT1 NPBWR1 PEX5L MAGEB5 BDNF TFPI ATG4C TJAP1 SLC30A5 EFNB2 AR TAPT1 TMEM63B GUCY2F SPEF2 TMX1 C2CD4A CXCL14 OR6N1 SNX19 CMPK2 ATOH1 PCP4 FABP12 FGF10 RPRM SEMA3E XRN2 KCNJ6 PRPS2 DYNC1I1 GPC6 KLF4 SMARCA1 MAP3K1 TINAG ESRRG FAM3D ZNF248 ENC1 PHKB LRRC3B CPO DMD AFF2 DYNC2H1 ADAM7 PRL SFMBT2 VEGFA ARMC1 TSPYL5 EPM2A DDX10 ZWINT FPGT ZBTB33 RNF182 ADRA1A SOX11 VSNL1 ALG10B UTP18 HERPUD2 NRP2 SYK TOX3 ATP2B1 TTLL7 ADCY1 FOXF1 BMPER COX7C TMTC2 EOMES CITED2 NUF2 PLXNA2 SNTG1 EFHB THUMPD2 USP1 GALC POSTN CRBN SV2B FOXQ1 TRMT9B CARTPT STEAP3 CXXC4 PRMT6 ZFHX4 MAOA SUB1 MSC ADO PRDX4 PIK3C3 ZFPM2 SH3RF2 CHAC2 SPACA1 FZD10 ZCWPW2 SOX14 DUSP6 ARHGAP20 ADAMTS1 CNTNAP3B FAT1 PCSK2 ZNF804B TLK1 ANXA1 ALG10 DCDC2C PGGT1B EFHC2 MLLT3 NEIL3 CRIM1 BARX1 RND3 CREG1 PARM1 PAPSS1 NKAIN2 SULT1E1 SLC6A15 IRS1 RBM43 THRB CENPF DIPK2A SLC10A4 TGIF2LX NTRK3 SPTLC3 JCAD ALB GLRA2 DAOA TACR1 PCDH17 LINGO2 TIGD2 DCN HLX PXDNL LHX9 NOMO3 SUGCT MCHR2 ELAVL2 TUSC3 COL6A5 OGFRL1 RASGRP3 KBTBD8 CADPS DPY19L1 BHLHE22 TRPC4 LRRTM3 CLSTN2 DMRTB1 FGF9 DPPA4 GLS ABRA TGFBR2 CD200 ROPN1L HDDC2 TKTL2 SPIN2A IL15 NRP1 CWF19L2 RASGRF2 RORB GPR12 ARPP21 ARAP2 GOLGA7 MSRA LMBRD1 ARSJ YIPF7 HNMT NCR2 DNAH14 RHOJ CENPE KCTD16 SLC36A4 CDH12 SALL1 POU4F2 IMMP2L POLD3 LUZP2 ADRA1D DNAJC13 CEMIP2 SLC25A13 LRRTM4 PDE7B NCKAP5 KCNC4 GRIA1 LHFPL1 CPE ABHD5 DRGX ATP23 GATA3 MRPS30 NR0B1 NCOA2 PDE10A ANXA5 CPS1 CHST9 SLC35D1 TMPRSS15 RASSF8 LRRC70 TLL1 ATP11B ST3GAL1 POT1 MGAT4C LPAR4 PKHD1 HINT1 FAM174A PPM1H RAB1A TBX20 LMO3 MACIR DIO2 SNTB1 MEF2C JUN PCDH11X CYP7B1 ADCYAP1R1 REEP3 PPP2R3A TMEM64 VRK2 NUDT12 IL1RAPL1 CCNG1 OSMR MSL3 RNF175 SMOC2 RALYL NT5E IGSF1 KCNN2 MCTP2 FGF18 PFKP VAV3 ZEB2 SST KLF12 METTL25 DUT SDK2 NR2F2 BARHL2 DGKB PABPC1 HHIPL2 ISL1 MYT1L NR2F1 PTCHD4 RSL24D1 RBM11 CASD1 KCNV1 ADGRA3 MMUT C11orf87 OR13F1 STXBP5 PTPN20 FAM241A CEP44 PTTG2 THSD7A ADGRB3 GYPC FOXD4L3 MEIS1 SLC4A3 APOOL RGS8 MOSPD1 ADAMTSL1 NLGN4X ATXN3L ATP5MC3 CHMP4C NR4A2 AP1S2 ZP4 GUCY1A1 ITGAV NFIA EGFLAM MTX2 ASPH HOXD1 IRX3 NPVF SPAG17 IYD TET2 SUCNR1 CENPC SPOPL GRID1 FOXD3 TRPS1 CBLN2 PUDP CRY1 LCORL MAPK4 SNX2 PENK CAPN13 RALY TDRD15 TLE1 STMN2 DEFB126 SAMD9 DPYD GXYLT1 LMX1A TRABD2B PIP5K1B ZNF644 KYNU MCPH1 RNF144B C1orf185 RPS29 AQP4 FANCF TBX19 CAAP1 COL8A1 CNTN3 MMP7 PEX2 TWIST1 CCL20 FLT1 PDZRN4 DEFB112 CELF4 SBSPON FRMPD4 TYW1 APIP HTR1F TTC14 TBX18 MBD2 CDC5L PRKD1 NRK GRIA2 PHACTR1 SGCG TMEM168 GALNT18 RGS18 PRLHR COL5A2 IPO8 PSMC1 SHPRH UQCRC2 TMCO5A SLITRK1 CCL18 MRPS28 NRG3 MMP16 TLE4 NNT SQOR FAT4 TBXT SPOCK3 DTHD1 TUBA3C HTR1E GCFC2 INHBB TP53TG3B MACC1 AKR1E2 ISM1 FGF13 SLC10A1 ADAMTS19 BTBD10 OSR1 GRM7 IRF2 LCE3D GRIN2B EVA1A C1orf87 ABHD17B OR51L1 SALL3 GPAM GOT2 INTU PLPPR1 CMC1 LRIF1 SFRP4 C9orf72 CYRIA CEP120 GLRX3 CALCRL ZNF706 B3GAT2 ADAM28 CBLB SEMA5A RPS24 MRO DYRK2 FOXP1 ADRA2A PPP2R5A ACTBL2 RYK PGR ZDHHC21 LZTS1 ADCYAP1 POU3F2 PLSCR1 CMKLR1 SPSB4 SEMA3A IBTK ABCA13 COCH PDCD6IP KLHL1 FGF20 MID1IP1 CTTNBP2 RASGEF1B TMEM132B SHROOM4 TMEM26 PCDH7 GYPA DUOX2 CPXCR1 GPC5 DUSP26 NEDD1 BCAT1 ZNF474 ZEB1 MED13L ADGRL3 CLCN4 TRIB2 N4BP1 TFAP2D TBX3 NOCT SENP6 SPANXC MEX3C OR51A4 LPAR3 POFUT3 H6PD COX18 RNF138 WT1 ACO1 AGA SLC35F3 RBM19 RYR3 ANXA10 AADAT PBDC1 XPNPEP2 ST6GAL2 CDH10 NMUR2 EPHA3 PRCP SYNCRIP CLNK IL13RA2 SMIM20 POLR1F OSTC ADGRL2 CYB5R2 MAF UBE2E1 SUCLA2 SP3 SNCAIP LYPLAL1 PAX1 KCNMB3 ZFHX3 TNP1 CDCA7 IDS PLXNC1 NMNAT3 BMP2 RBM44 SUCLG2 VRK1 ZBTB10 GPM6A CDH8 MAGEC1 OTOR KCNK2 CSRNP3 GALNT13 KCNG1 C3orf38 PLRG1 TMTC1 KCNJ2 CLEC14A ARL5B SIPA1L2 CST7 PID1 MOCS1 IRX1 PABPC4L ZMIZ1 MBL2 BRINP3 TAX1BP1 CD96 TMPO ANGPT1 BCL11A FH CALB1 CSNK1G3 ZBBX ARHGAP24 E2F3 SUDS3 CSF3R FSIP2 FBXL7 CD180 BMP5 NRSN1 KCNH7 LRRC4C AHR CYP2R1 HRNR ARHGEF9 PZP EPHA4 RPS6KC1 NDST3 SCN7A OR6C1 HS3ST4 GRXCR1 RAB18 VIPR2 RAPGEF2 COL21A1 PSMD7 GUCY1A2 RASSF9 INSC TWIST2 C1QL2 CDH18 HACE1 SVIP BOD1L1 TMEM161B ADTRP EIF5AL1 CPEB2 ATIC POU3F3 STS CTSO GALNT2 LGI1 PYHIN1 ZNF804A KDM8 FMR1 OR56A1 TAFA2 WNK3 TOX COL12A1 TBC1D5 PSMF1 GRID2 NBAS NR3C2 SCML2 TEX29 ATXN1 ACSS3 MDFIC DMXL2 NDUFS4 IL1RAPL2 RGPD4 IGSF11 SSTR1 SETBP1 FASLG CNTN6 YTHDF3 FIGN MTHFS NUP35 ANO4 SLITRK2 NPHP4 PTPRO NSG2 KLF5 SPHKAP PTTG1 TMEM167A SMPX HS6ST1 SFR1 HNF4G REPS2 VCX2 RP1 SKIC3 PLAAT1 G2E3 FTMT SCG2 DOK5 RFXAP SPATA7 SFRP2 BBX OR5AK2 OBI1 IGF1R CALD1 WNT5A OSBPL8 EDA2R PPP1R9A ELOVL4 ICOS ST18 CLINT1 SGCZ HHAT KY SLC7A11 MAN1A1 KRAS CACNA1C POGK SYT1 EMCN HAO1 LRIG3 ADAMTS16 ENOX1 JRKL PPDPFL SLC24A2 ZIC4 CDH4 TRIM29 NEK7 ADAMTS9 ELAVL4 TMEM212 HCN1 SLCO4C1 HEPHL1 FOXA2 PPP2R2B TMEFF2 PYDC2 ARRDC3 SLITRK6 PRPF40A SERP2 TYRP1 TPP2 PLCL1 S100G ROBO1 EMC2 B3GALT2 MTPN CDH13 IRAK1BP1 CDH2 HS3ST1 CADM2 HTR7 MEI4 CAST SLC17A6 A1CF PATE1 GNPDA2 TLR5 GMNC THBS1 LGSN ENOX2 RASL11B LRFN5 RIT2 THNSL2 ZPLD1 STIM2 BHMT C1GALT1 SLC9A2 CUL3 ST6GALNAC3 SHISA9 PLA2G4A OR51T1 WNT7B ADAMTS3 GRM8 SLC16A7 TIPARP VEGFC GALNT5 PAWR MRPL46 PCDH18 GABRG2 CLDN8 METTL4 NOMO2 EFEMP1 OR4X2 CASK MKI67 ADGRF1 FSTL5 EIF3M NR3C1 HTR2A SMAP2 DIAPH2 DHFR2 XYLT1 AVPR1A TBC1D4 PLK2 ERBB4 STEAP1 SESN1 TPM1 UBE2E2 EPHA6 LRP12 SIX2 TRHDE ARHGAP42 ALDH1B1 ZBED5 MYOM2 KIF20B CRYGS CNTNAP4 TRPC7 OPRK1 TSC22D2 KLHL14 DUSP4 NXPH2 KCNK10 TRDN USP38 DDX18 QKI RELL1 TRIM61 TAFA5 VEPH1 GRB14 TMEM182 PDP1 RAB11FIP2 CD300E EYA4 PTBP2 EPHA5 ZNF717 TCIM DMAC1 JPH1 BCKDHB UBE2NL SORCS1 GC HSF2 CEP126 CDYL BUD13 SLC6A11 RGS13 SCN10A ANKRD7 MAGI2 ZNF507 DNAJC10 HPGDS GLI3 PPFIA2 ZNF521 TFAP2B TMEM260 ALX1 MAD2L1 SLC8A1 ZKSCAN2 AMOT PTPRD RELN SORCS3 ZSWIM2 CTXN3 ERCC4 PARD3B SF3B5 USP24 CNTN1 ALG13 IL12B UTRN RAP1GDS1 FUT9 FNDC3B RUNX1T1 CBLN4 SEMA3D RAP2A LRP1B CEP290 MEIS2 EDIL3 EXTL2 PCDH8 DAAM1 UFM1 IPMK SYT4 HSPH1 NRIP1 TRAM1L1 RPA4 UNC5B HMGB3 GSDMC MMP3 FAM76B GDNF RGS1 CEP162 ZC3H15 UNC5D VGLL2 DSCAM TAC1 COG2 SAMSN1 KIF18A FLT3 MMRN1 ADRA2B NLRP1 VGLL3 PGBD5 RTL3 HNRNPA3 LYZL2 CD40 ZBTB14 AKR1B1 IL17A CHRM3 SOSTDC1 PRLR CHORDC1 ZNF536 PREX2 CHM LAMA2 B3GLCT ACVR2A HEPH REG3G CNTNAP2 CAMK1G CTTNBP2NL ANKH ROR1 CSMD3 PNPLA4 PSKH2 GRIN3A CLEC2D PRELID2 NEGR1 SPATA31D1 KIF16B EDNRA PCDH19 DPT GABRG1 TFAM NCAM2 KCNT2 PCSK5 FEZF1 SYT10 NDN EPHA7 ETAA1 OPN5 MON1B CDH11 SLITRK4 DLX6 NTS HPGD ANOS1 IRX5 AJAP1 ADGRL4 TAS2R1 NPNT TENM4 DTNBP1 GABRB2 MGMT LNPK CGNL1 GJD2 NBEA EN1 FZD8 MMADHC PRPS1L1 SV2C IRX6 ISOC1 XIRP2 ALKAL1 XPNPEP1 FRK CDH5 HEPACAM2 SLC4A10 ACVR1C BMAL1 INHBA KRABD4 SESN3 PRDM13 FBXO33 BRMS1L SMIM2 COX7B2 SORL1 MYLIP FSHR NKX2-4 TACR3 MPDZ CHRM2 CTAGE1 IL9 LRRN3 WSCD2 DKK2 CNTLN SPRED1 IL2 TRHR OR10J5 MSR1 ZFYVE1 ZXDA KIF21A AASDHPPT KIF2A SH3BGRL2 NPY1R LRMDA LDLRAD3 NEK10 ZNF608 CNR1 SH3GL2 CLDN23 AMY1C C1D SLC35G1 ACTL7B IQCJ-SCHIP1 VSTM2A BET1 VCX APOF EGFR NCK2 MAP3K7 RAB6C ASTN2 JAG1 TENM3 APCS SOX2 PPP2R2D ANO5 NACA2 RNF128 TECRL SLC22A11 TLR4 RALGPS2 TXN BNC2 DPY19L2 ST8SIA4 FAM20A ZNF727 MYEF2 PTPRZ1 SMLR1 AKR1B15 KHDRBS2 ARGLU1 DSC3 REEP1 NAALADL2 SYNDIG1 SMARCAD1 RFX3 USP46 RNF217 NAF1 C8orf48 ARX SMNDC1 KCNA6 DIAPH3 FRG1 TSHZ3 KCNA5 DIRAS2 HS3ST5 CYLC2 DHRS2 MAP2K6 ROBO2 ARL4A TSN GALNTL6 VCX3A ALDH8A1 NNAT ARHGEF28 GPR101 SOD3 ACTR3 HS3ST2 NPFFR2 TBL1XR1 ITGA1 RERGL DCC SORBS2 RAB38 PAPPA ITM2A DRD1 ENPP5 KRTAP15-1 STATH BTG1 FBN2 COPS8 FBXO4 CT83 P2RY1 NEBL NPAS3 IRS4 ANKRD30A IGF1 MZT1 BASP1 CFAP47 ETS1 FAM170A NMBR GABRA6 DOCK5 EXOSC9 CNGB3 PKP2 NEFM MANEA KIF4B USP25 XKR9 SGO1 ELAC2 ADARB2 NUS1 PITX2 PTGFRN LDB2 BMP4 ASB17 DHRS4 NECTIN3 MAP2 GAP43 SPIDR MEOX2 INTS6 FEM1C KCTD12 THBS2 FOXG1 MAFB BMP15 FHIT DLGAP1 PPP1R3A SMIM30 RAB28 HAND1 CNOT2 CHL1 NKX6-1 ATP6V1H PAMR1 DKK1 TNFSF11 LGALS9B MBNL3 GRIA3 RIPK2 MAGEB18 MFAP3L GABRB3 SMC2 MAT2B PLCH1 WIPF3 STEAP4 RHOBTB1
Column: 12864_2020_6752_MOESM3_ESM.csv--gene
Caption: during this study are included in the supplementary information files as comma delimeted files (**NFR.data**)  Additional file 3: NFR.data

Genes (1344): ANKS1B DPYD FST RBM46 SEMA6A NLGN1 LRGUK RGCC NR2F1 KCNB2 MECOM BRINP2 TGFB3 GPHN FBXO33 PPP2R2B SMIM23 CRIM1 SMARCA1 EGLN3 PIK3R1 RARB TNR RIPK2 PSMF1 BBX CPEB2 INPP5A ZBTB16 LMO4 SLC35B3 HTR7 CCNH KLF4 ICA1 SRRM4 SV2B RORB TBX2 ATAD2B HTR1B NEO1 GRIK2 PANK3 GSTA4 SLC5A3 ROCK2 GPC5 SNTB1 POU6F2 FAM170A DCSTAMP ATP5MC3 AEBP2 FOXN3 CCNG1 RERGL ZFP90 RBMS3 NTM PIK3C3 CSMD3 EFEMP1 HS6ST3 L3MBTL4 IGSF9B VRK2 CTNNA3 RGS5 PDHA2 SEL1L3 NSMAF DNAH9 STEAP1B IFT81 TRHDE TSHZ2 PCDH17 KIF16B THSD7B PKIA BCL2L11 SRR CTBP2 LARGE1 PRRX1 ASIC2 CDH13 MELK FZD8 HTR1E JRKL ARHGAP15 NECTIN3 TAFA2 NEIL3 ETV1 NRP1 UNC5D SMAD7 SIAH1 ZRANB2 LMO1 TRMT10B CD47 SETBP1 SALL3 PDZRN3 POU2F2 LRRC4C MMRN1 FSIP2 DNAJC19 PTPRM CENPW CHMP2B USP24 TMCO5A ZFPM2 PTPRT ACVR1 GALNT7 DES ST8SIA2 ARRDC4 HGD SEC16B LAMA3 OR2S2 LRP1B NRIP1 ZNF770 DYNLRB2 RRS1 NBPF11 OLFML1 ANXA2 RFK AGA POU2AF1 PCDH7 POU3F2 DAD1 ZNF608 POT1 WARS2 MSX2 NYAP2 SUCLG2 CWC22 TCEA3 SOX5 NRG3 TSPAN5 SUCLG1 AP2B1 VSTM2L PTP4A3 ADGRL2 INO80D FRG2C ISL1 TOX LRRTM1 LY86 CLINT1 RAG2 HSBP1 LDLRAP1 SNX11 NMNAT3 TEX35 RELL1 SORCS3 PDGFC USP7 ARID1B ZEB2 CDH11 PLAGL1 KCNU1 MBOAT1 CDC27 GFRA1 LMAN1 FOXQ1 HS3ST5 MON1B CREB5 BEND5 SF3A3 BCL11B PLXNA4 HNRNPD PCDH18 STAG1 GAP43 IL1RAPL1 DHFR2 GRM8 SIX1 ZNF516 LINGO2 RPRM ADARB2 GCFC2 DEPDC1B ZFP42 GMDS FBXL4 SLC15A5 SLIT2 TRIM24 SLC6A15 NCKAP5 ADM RPL10L SPATA6 CLDN18 GK SRBD1 NR2F2 GALNT14 EYS MYL10 PRKN CEP83 DICER1 MAP2K5 TMEM26 CYYR1 SOX1 VWA5B1 INTU NXPE2 DMRT2 SGO1 PTCHD4 LYPD1 SLC30A9 CADM1 PDSS2 SLC66A3 SCLT1 CXADR NUDT7 GALK1 CHST9 BNIP2 ROBO1 RRAS2 TOX3 MYLK4 IRX4 NEUROG2 MRPS18A RWDD3 IRX1 SGCZ CCDC182 TBC1D22A PCDH10 CHMP4C YTHDF3 NR3C1 HABP2 SEMA5A PRCP BPGM KLF12 MACIR PGAP1 MYT1L PPP1R3A C5orf63 TLE3 IGFBP2 ID2 ARL13B LHX5 SLC25A21 CDRT15L2 IL5RA DAB2 PAX6 N4BP1 HAND2 HMGCLL1 NUP210 ZIC1 BUD13 INTS10 TANGO6 GCDH GASK1B SLC8A1 HSPA13 NSD3 POU4F1 GALNT17 CYP26B1 CMPK2 ITGA4 CDC42EP4 LMO3 GPC6 TOP1 ROR1 DMAC1 RAB12 RFX3 TFCP2L1 SLC2A2 NFIB FAXC SLC35F3 IGFBP7 SLITRK1 IL25 KCNJ3 SLC9A9 RAB27B ERCC5 NDST4 AOAH DCT TCP11 EMCN PRKAR2B RNF144B CSMD1 SYTL4 MED14 IL20RB VRK1 POMC PPP2R2D ASXL3 DOCK4 RBPJ DGKG COL23A1 GPR156 NR4A2 FOXP2 FIGN DYTN QKI GPD2 HPGD RASL10B KCNT2 PKM SLITRK2 GLI3 ZMYND11 INSIG2 CDH8 PAXIP1 NELL2 CDH20 FMN1 GJA1 KYNU SNTG1 OLFM3 DMAP1 INSC ITPRID2 SFMBT2 SLC16A7 ZFHX3 ARMH3 IZUMO3 EDEM1 XRRA1 NOX4 BHLHE40 WDR75 SESN3 UBAC2 COG6 TKTL2 TECRL WDR1 DISP3 ZBBX CDCA7L OLA1 POU3F4 TMEM182 MAFB ACTR3 EPHA5 AKR1D1 TUSC3 GCC2 BTBD9 ZNF618 C1QL3 CAAP1 ITGBL1 TENM1 GGH RALYL CDX2 RYR2 EFNB2 OLFM4 TNFAIP8 GRIK3 CDH4 UBE2E3 EEF2KMT PRDM1 SOX9 STAB2 COX6C DUSP26 TMEM132D ERMAP MRPL46 DNAJC15 FGF13 TENM3 EXT1 LRMDA FOCAD BCOR SMIM2 HHIP FOXL2 ARRDC3 SLC24A4 EIF3D AMY1C GRID2 SPTLC3 LMBRD1 DUSP16 UBXN2B FLI1 ARL15 EID1 SMARCA2 MEGF11 EYA4 CPS1 NFATC2 SVEP1 PBX3 PEX14 CACNA2D3 DOCK3 EBF1 NOCT KCTD8 SLC66A1 NFIA CEBPG OMA1 CTPS2 TRPM3 CMC1 MYLIP MAML2 PITX1 ABLIM1 DPP10 RBBP6 HTR1F DUSP6 FSHR NUDT16L1 PTBP2 GALC PDZRN4 DERA C3orf80 IGFBP3 TRMT9B KCNIP1 TYW1 KIF26B CYP1B1 NFASC PDE10A PDCD6IP PDE11A FAT1 GRIN2B NPVF GRIK1 AUTS2 TMEM178A ANGPT1 KLHL14 CNTN5 HCCS GK2 PRICKLE2 CALCOCO1 CDK5RAP2 FUT8 NDUFS4 FHOD3 TNP1 MPDZ ZNF730 MAFA LRRN3 LMOD3 CNIH3 NHLH2 NRK PLAAT1 WSCD1 EYA1 CDNF NKAIN2 RAP1GDS1 CEP164 GLCE SMARCE1 PMFBP1 MAD1L1 ADAMTS16 RASGRP3 XYLT1 BHLHE23 KHDRBS3 UBE2U DLX6 CNTN4 SLC39A10 TSPAN12 RNF152 PPP3CA SLC26A7 MGRN1 TRIB2 AK4 ZNF257 PCDH8 EOMES CHAC2 SALL1 PMCH BACH1 TAFA5 LPAR6 NUF2 TRIB1 FHIT PRSS12 SOBP PLCB1 RAPGEF3 FAM3D MVB12B MBNL2 MYOF EDIL3 PTPRG GATB NTRK3 VWC2 ANXA1 BCL11A EPHA4 SQOR UST DIAPH2 XPOT KLRF1 TCF4 PSAT1 GJB5 STRA8 MEIS1 PXDNL GRID1 BNC2 IGSF11 PLCL1 CDH12 ITGA6 MSS51 EIF3H BMPER GORASP2 FRMPD3 CNTNAP5 PHAX ASTN1 MITF SAFB TMPRSS15 IHH CNTN6 MEGF9 DPH5 JAG1 SEL1L FJX1 ZNF521 MBIP RHOBTB3 HOXA3 PCSK5 TULP1 METTL4 RXFP2 SLC10A2 SEC14L1 SCML4 KCNH7 MED27 PACSIN2 HIVEP2 TMEM200C EFR3A PRMT8 TNRC6C GXYLT1 NFE2L3 OXGR1 TENM2 IQGAP1 FPGT ZNF462 MTERF1 SPATS2L SPRY4 SCFD2 SLC17A6 OR2H2 PTCH1 CRYBA4 GOLGA1 BOD1L1 ATP11B CDH3 ESRRG DOCK10 SHOX2 CDC50B SKAP1 CDHR3 GATA3 DMRTA2 LRRTM4 TGS1 MRPS30 TMEM114 AWAT2 MSC REG3G PREP GPR101 BACH2 EDRF1 ADGRA3 ZNF407 EMX2 CSRNP3 DHX35 ERRFI1 TMEM178B PRKD1 CEP162 PLPP4 CASK HEMK2 SDK2 IRX3 CNTNAP2 SPRY3 FOXG1 ARGLU1 FRMD4A RPS29 TDRD15 TM2D1 BLID PAX8 TYW3 GNAQ RNH1 COXFA4 CDH22 ITPR1 SIM1 HNRNPA3 RAB11FIP2 CA10 VPS35L VTI1A PRDM13 FLRT2 SNX10 BARX2 ADAMTS9 SPATA19 FTHL17 EPHA7 TMPO MDGA1 S100G SLC4A3 TOP2B FANCF MDGA2 GRAMD2B TWIST1 QTMAN PNOC WSCD2 GRIN3A SRSF6 C1orf35 NLRP1 PCDH9 GAD1 ACTRT3 HOXD9 USP46 PRICKLE1 SUCLA2 VAMP3 TSHZ3 ADGRB3 ADRB2 SND1 IQCJ-SCHIP1 PIRT GBX2 HS3ST1 ZNF536 ATP2B1 CDCA7 COL8A1 PTCHD1 DPPA4 MBD2 CDH2 XPO4 COL22A1 KLHL6 GPR45 SLCO3A1 ADRA1A DYNC1I1 AATF ZC3H15 NNMT CGNL1 TMTC2 DACH1 XRN2 KNCN BARD1 VWC2L TRIM29 ATP6V1C1 CLDN12 TBX15 OTOL1 MAP3K1 PSMD14 LAMA4 UVSSA KIRREL3 GPATCH2 SAMSN1 MAGEC1 PRLHR DPH6 SNX19 LHFPL1 BMP3 C1D PRDM14 FAF1 MPHOSPH6 UQCRFS1 ERCC4 SLITRK5 TBCEL DEFB118 PLPP3 RMI1 LINGO1 MAGEC2 TMEM161B TPH2 LPIN3 RAD52 EXOC2 SIPA1L3 MXRA5 CPM DYRK2 RUNX2 ZIC3 PRKCQ ONECUT1 TSNARE1 ZDHHC15 STXBP5 FOXP1 COX6A1 MCHR2 CAMK1G MTRF1L ROBO2 ALCAM SDCCAG8 CLCN2 SATB2 DCDC1 AXIN2 IKZF2 PCDH20 ZIC5 FAM241A ATOH7 KCNJ6 CAMKMT POLR2M ASTN2 SPRY2 IL1RAP MGAT4C GPC3 RIOK2 LHX2 SOX6 B3GALT2 LCLAT1 TAF4 DMD DAB1 JADE1 NAV2 KRTAP12-1 TAX1BP1 RAB11A INHBA LMO2 CDH19 SATB1 TDRD3 ETNK1 UGT8 KDM3A AGTR2 SNX16 OPCML CELF2 RHOB ADPGK ANKRD11 H2AC25 HHAT BUB3 COX7C ARAP2 SLF1 DSC3 STX8 TLL1 SEC23A ATP6V0A1 IGF1 RAD51B FGF10 GRIA3 ACVR2A EHF DOC2B SSTR1 POU4F2 DOK5 WNT2 MTPAP CETN3 PAX1 PAX9 RHOG HNMT METTL8 APOL5 ZNF648 AGPAT4 ARAP3 MGMT FSCB MCTP2 S1PR1 CD180 SKAP2 PAX3 PLSCR1 ATG4C MAGED1 ITGB1 CITED2 NXPH1 CAMTA1 API5 ACO1 OPA1 B3GAT2 RBM19 CEP95 ZNF385D LRATD2 DHX15 CEBPD RNF145 SIX3 NR0B1 ZNF850 NRXN3 DDIT4L ADGRL4 CRYGD NOVA1 TAF4B ACOXL FEZF1 ETNPPL NBAS CDH7 IRX5 SLC25A13 TFEC DCC IFNAR2 OTP DYSF CHRDL1 MEOX2 FANCL LRRC7 MTPN ARMC1 ODF1 SMC2 DCTD USP25 ZNF704 ABCE1 C2CD4A SGCD ZMIZ1 P2RY10 CDS2 DACH2 THSD4 FOXS1 LRPPRC C14orf180 CADM2 METTL24 AAGAB ZBTB20 AGTR1 SPATA17 CDH5 SHROOM3 FOXI1 PAPPA ELAVL2 LDB2 LIPC XIRP2 ATP1A1 THSD7A VPS53 FOXD3 SOX4 SORCS1 TAB2 COBL GABRA2 ETAA1 CNKSR2 APCDD1 PAPSS1 RBFOX1 PLCB4 FLRT3 GLCCI1 RPA3 MLN VPS41 FZD7 SOX21 KIF4B THEMIS AADAT KLHL1 MYO3B CYBRD1 UBE2NL ASCL4 MID1IP1 TLE4 BCL6 STAT3 RUNX1T1 OTOP3 CNKSR3 EBF3 DGKB OR8K1 SMOC1 GLP2R CRTC3 SS18 AP5Z1 WNT5A SKOR2 DDHD1 ZNF674 SLC1A2 PRSS55 CHRNB4 TOM1L1 ZMAT4 DDX18 NUP35 MEF2C GRM7 SMIM21 NCAM2 MEX3C NKX6-1 TTN UTP18 TMEM215 NCAM1 NAALADL2 WT1 WDR11 CDH6 GPR151 GCSH DPY19L1 UBE2E2 PCDH1 LRRN2 TBCK TNFAIP6 ACTR3B LYSMD4 COL10A1 SKIDA1 WDSUB1 POU1F1 CHL1 NEDD1 MAT2B PLXNA2 TSPAN11 TRIML1 RAB28 PID1 RAB38 MEIS2 NMBR TENM4 ADGRL3 ITGA1 SYT2 LRP4 SST LSAMP IRS1 MPPED2 HS3ST4 SLC30A8 LRTM1 TRPC4 GLIS3 NPAS3 GSDMC ERBB4 HIBADH TPK1 PRKCA KIF2B POU3F3 CD1D GOT2 KCNJ2 PTER GLI2 TAFA1 PKN2 MACROD1 STXBP6 COL4A6 NEGR1 DAOA DNAH5 GYPC FREM2 PARD3B FAT3 MZT1 BTG1 PTPRD PTGR3 RRP15 ATP5PF ATP13A3 OSTF1 CBLN2 GGACT ADGRF1 GALNTL6 MDH1B DIO2 TSPAN9 POLR1F DROSHA PRELID2 DCAF4 ID4 CELF4 ESRRB NOX3 ZFHX4 MANSC1 CGB2 PDGFRL NUP93 ADRA2A PSD3 COPS8 RIMS1 ARSI ATOH1 NUS1 KLHL4 TBR1 SH2D1A PHF3 MANEA BLNK BMP2 PSMD7 FAM53A FSTL4 HEPACAM2 ATP23 STEAP1 TRNP1 GPC4 PRDM6 GOLT1A FZD1 TAFA4 DENND1A PBX1 TBC1D16 ICOS CDH26 NR3C2 BHLHE22 NUP88 PLAGL2 ADAMTS20 TSNAX ZFYVE1 TFAP2D BARHL2 ARL6 TXNL1 AGMO TLL2 LPIN1 RNF220 PSIP1 USH2A PHF20L1 LZTS1 CAND1 PRIM2 EPM2A PEX2 TET2 TAS2R1 ZNF430 GABRG2 LDLRAD3 ZFP36L1 ALG10 TSSK1B LRRN1 ZNF891 ADCY9 TYRP1 EXOC6 LRRTM3 ARHGAP21 KCTD12 CLEC3A XRCC5 ZNF281 FOXB1 TRPS1 AK8 ANTXR2 CCT8 FGF9 KCNMB2 HAS2 DEFB112 C11orf87 ADAMTSL1 GBE1 CACHD1 CREB1 FBXO15 ARX CENPC FBXW7 LRP12 ETS1 RFC3 LMO7 AFF2 PIGC ZDHHC1 TBC1D32 GALNT5 ALK MAMLD1 KRTAP19-8 ST6GALNAC3 DIAPH3 TGFBR1 LNPK CSTPP1 GDNF CHD6 ZNF503 PKHD1 KIAA1217 SIL1 NDFIP2 CDH9 CPLX2 DTL ADTRP PRMT6 TTLL7 TMEM232 CYP7B1 CP ZNF507 ZNF124 PPP2CB ARPP21 SLC14A2 KCNH8 CAMK2D SLC6A9 TBX3 SPRY1 ADRA1D GALNT10 GFRAL LRRC3B GOLIM4 EDDM3A TFAP2B SYT1 SDK1 TM9SF3 POU4F3 COLQ HACE1 OPHN1 CUL1 LIFR EFNA5 COL15A1 THBS4 ADCYAP1 AFF3 POU3F1 PALLD FEZ2 EPHA3 FKBP1C CCT6B ISL2 TCF20 CSRP2 ST6GAL2 MMS22L SYNCRIP SOX14 KMT2E SGMS2 MYCN APP RCN1 CLIC6 C8B ASXL2 MAP3K7 MAF TRIM42 NRP2 ST8SIA3 PPARGC1A SPDL1 WWOX TBC1D4 KCTD3 CAVIN2 VGLL3 TPRG1 HS6ST2 ITGB8 CHODL TRIQK METTL15 LPP DNPEP MDFIC AGBL1 HS6ST1 SLC35F5 ZFP64 PROX1 ZNF703 OSR1
Column: 12864_2020_6752_MOESM5_ESM.csv--gene
Caption: are included in the supplementary information files as comma delimeted files (NFR.data, DHS.data and **ncHAE.data**)  Additional file 5: ncHAE.data

Paper: PMC7222330
